Gene lists read by software from the paper's tables and supplementary files (Rummagene). Names were converted to human gene symbols, whatever the organism studied; row order is not kept.

Genes (5): BAG6 C6orf47 CLIC1 GPANK1 PRB3
Column: 10822_2016_Article_9957.nxml--Guest
Caption: results of these TPSS-D3/def2-SV(P) optimisations are shown in Fig. 4 and described in Table **1**  Geometric measures for G1–G6 bound to the four hosts after optimisation at TPSS-D3/def2-SV(P) levelG1NOHOAMNOMG2G3G4G5G6

Paper: PMC5239813
